Paper: PMC7215965
Source: Rummagene, which extracts columns of genes from supplementary tables. Genes are given as human symbols even where the study used another organism, and not in the table's order.

Column: WJC-12-123.nxml--Gene
Caption: depolarising influx of sodium ions at the initiation and duration of the action potential (AP)[**1**]  Properties of voltage-gated sodium channel isoformsSCN1ASCN2ASCN3ASCN4ASCN5ASCN8ASCN9ASCN10ASCN11A
Genes (9): SCN10A SCN11A SCN1A SCN2A SCN3A SCN4A SCN5A SCN8A SCN9A
